Gene lists read by software from the paper's tables and supplementary files (Rummagene). Names were converted to human gene symbols, whatever the organism studied; row order is not kept.

Genes (101): A4GALT, ABCF1, ACTB, ACTG1, AFM, AIFM2, ALB, ALDH3A2, ANGPTL3, BAX, C2, C5AR1, CCL26, CCN1, CD74, CD99, CDC20B, CDK2AP2, CDNF, CFB, CFL1, CHMP7, CIB2, CLDN9, CNKSR3, CTSE, CTSZ, CYP3A4, CYP3A7, CYTH2, DDX19B, DMGDH, FAM167B, FGFBP1, FLOT1, GNG4, GPC4, GPHRB, GPR143, GRAMD1A, GSTA2, HEPACAM, HHIP, HM13, HSPA5, IFI35, IFITM3, IGSF21, IL32, IPO4, IVL, KRT18, KRT8, LRRC8D, LRRN4, LTBR, MME, MMP2, MSH3, MTARC2, NKAIN1, OTOS, PAH, PDIA3, PDLIM1, PHC2, PIGS, PLA2G4C, PLAAT4, PLTP, PLVAP, PNPLA1, POLD3, PRSS21, RAB20, RASD1, RELB, RHOG, RNLS, RPEL1, SCUBE1, SECTM1, SERPING1, SLC35F6, SLC39A7, ST13, STAP2, TEAD4, TEKT3, THNSL1, THOC6, TMEM88, TMIGD1, TNFRSF1A, TRIP6, USP51, VPS4A, VWCE, WAS, WEE2, WHR1
Column: CAM4-12-11960-s001.pdf-0-Kideny_Normal
Caption: genes for survival, as depicted in Figure S2, and they were listed in Table **S1**  Table S1:  Click here for additional data file

Genes (101): ABRAXAS2, AGL, AK3, ANKRD26, ANKRD42, ANKRD6, ARMC9, ASIC1, BCL10, BICC1, BMPR1A, C10orf88, CACUL1, CCN1, CCP110, CD200, CHAC1, DCXR, DNAJB4, DRC11, ECEL1, EFCAB7, ERCC3, EXOC1, FMR1, GAS2, GPRASP3, HAUS3, HDAC9, HECTD2, HERC4, IGFBP4, IGFLR1, IKZF5, IRAG2, KCNJ10, KCNN4, LCA5, LRRN2, MARCHF5, MERTK, MINDY3, MPHOSPH6, MTAP, NBPF3, NDUFAF7, NUP54, ODF2L, OSBPL9, OSER1, PACRGL, PARG, PDE8A, PIK3CA, PPM1D, PPM1K, PRP4K, PTAR1, PTK6, PTPDC1, RAB26, RASGEF1B, RASGRP3, RND3, RNF180, RTP3, RUFY2, SATB1, SIRPG, SKIL, SLC38A2, SLF2, TCTN1, TCTN2, TDRD6, THSD7A, TIAL1, TNS4, UHRF2, UNC93A, USP33, USP53, USP54, VPS26A, WAPL, WASHC2A, WDR11, WEE1, XK, ZBED11, ZBTB5, ZDBF2, ZFAND4, ZMYM6, ZNF100, ZNF25, ZNF254, ZNF304, ZNF613, ZNF721, ZZZ3
Column: CAM4-12-11960-s001.pdf-0-Kidney_Tumor
Caption: genes for survival, as depicted in Figure S2, and they were listed in Table **S1**  Table S1:  Click here for additional data file

Genes (100): ABHD15, ACE2, ACOX2, AGMAT, AMACR, ANGPT2, ARID3C, ARMCX3, ATP6V0E2, BCL2L11, BHMT, BLMH, CES1, CES2, CES4A, CHSY3, CRAT, CRP, CYP2C9, CYP4F11, CYP8B1, DAO, DCTN6, DEK, DIO1, DLL4, DNAJC16, DNAJC25, DPP4, EFNB2, EGLN3, ELFN1, EPHX1, FAAH2, FABP3, FAM89A, FER, FGL1, FLT1, FNDC3B, GCK, GCOM1, GGCX, GLYAT, GPD1, GSTA1, HDIP1, HEY1, HIC1, HNRNPH2, HPD, HRG, ICOSLG, IFITM2, IMPA2, IVNS1ABP, KCNE4, KLC4, KLHDC7A, KLKB1, LOX, MCMBP, MED30, NPM1, NUDCD1, OTUD1, P4HA1, PCK2, PDE11A, PDK2, PIPOX, PPL, PXDN, RABGGTB, S1PR5, SAP30, SEC14L2, SELENBP1, SERPINA4, SERPINA5, SERPIND1, SGPP1, SLC17A3, SLC20A2, SLC26A1, SLC6A12, SMC4, SMNDC1, TBC1D15, TCP11L1, TERF2IP, TF, TGFBR3, THRSP, TM6SF2, TSKU, UGT2B10, UGT2B4, UROC1, XDH
Column: CAM4-12-11960-s001.pdf-0-Liver_Normal
Caption: genes for survival, as depicted in Figure S2, and they were listed in Table **S1**  Table S1:  Click here for additional data file

Genes (101): AATF, ABCF2, ALG1, ANGPT2, ARPC1A, ATIC, ATP1B3, ATP6V0C, BRI3, BUD31, CCDC86, CCZ1, CDK4, CIAPIN1, COPS6, COPZ1, CPSF4, CTDP1, CUEDC2, DCTN2, DCTPP1, DDX54, DHX37, DNAJC7, DTYMK, EFTUD2, EGLN3, EIF1, EIF3B, EIF4A3, EIF4H, ENO1, ESYT2, EXOC4, FAM50A, FUNDC2, GNB2, HK2, KDM1A, KNG1, KTI12, LAGE3, LPCAT1, LSM4, MAPK3, MAPKAPK5, MARCKSL1, MBOAT7, MLST8, MRPL11, MRPL37, MRPS12, MRPS24, MTCH1, MTFP1, MYL6B, NLE1, NME1-NME2, NME2, NSUN4, PARK7, PDAP1, PFKFB4, PGAM1, PGK1, PGLS, PHB1, PKIB, PLIN3, POLD2, POLE4, POP7, PPIA, PPP2R1A, PRPF19, PTCD1, PTGFRN, RALA, RHOC, RPL22, RPL27, RUVBL1, SARNP, SEC61G, SLC4A2, SLC61A1, SLC6A8, SNF8, SNRPD1, SNRPD2, SNX17, SNX8, TIMM22, TMEM109, TMEM141, TPI1, TXNL4A, UBE2M, URGCP-MRPS24, UTP18, YWHAG
Column: CAM4-12-11960-s001.pdf-0-Liver_Tumor
Caption: genes for survival, as depicted in Figure S2, and they were listed in Table **S1**  Table S1:  Click here for additional data file

Genes (101): ABCB1, ABCF2, ADPRS, ADSS1, ALDH9A1, ALYREF, ATF3, ATP5MGL, BDKRB2, C1QA, CD151, CDKN1C, CELF4, CFAP69, CLDN4, CNN2, CPA1, CRACDL, CRYAB, CSK, CYBC1, DDX23, EPGN, FAM110A, FAM174C, FCN2, FKBP1A, GABRB2, GAL3ST4, GGH, GIPC2, HLA-B, HMGA1, HSPB1, IER3, IER5L, IFFO2, IFITM1, IL17D, INAFM1, INAFM2, KCNF1, KLC3, KLLN, KMO, LILRA2, LRPPRC, LRRC42, MAD1L1, MAP2K2, MARS1, MIIP, MTHFD1L, MYL9, NLRP14, NOX1, NT5DC2, PCBP1, PCP4, PHETA1, PHLDA2, PLEKHA5, PLEKHO2, PPT2, PRAME, RASGRP4, RBCK1, RETREG3, RNASET2, RNPS1, RTN1, S100A11, SBK2, SKIDA1, SLC35A2, SLC6A8, SMARCAL1, SORD, STX5, TAP2, TAPBP, TEKT5, TFEB, TGIF1, TMEM106A, TMEM121B, TNIP2, TOE1, TOMM34, TP53INP2, TRAPPC1, TTLL1, TXNL4B, UBE2F, UBE2M, UGT2B7, VASN, WDR45, XPO7, ZNF296, ZNF98
Column: CAM4-12-11960-s001.pdf-0-Kidney_Normal
Caption: genes for survival, as depicted in Figure S2, and they were listed in Table **S1**  Table S1:  Click here for additional data file

Genes (99): ABI1, ACVR2A, ALS2, ANAPC1, APLF, ATP10D, BST1, CAAP1, CARD8, CENPC, CIMAP3, CNOT8, CPED1, CREBRF, CTTNBP2NL, DCAF12, ECPAS, EDIL3, EMC9, EPC2, ETAA1, FAR1, FBXL13, FGF2, FNIP1, GABPA, GANC, HBP1, HNRNPA2B1, IFIT1, JMJD1C, KBTBD2, KLF3, KLHDC7B, KLRF1, L3MBTL3, LEMD3, LEPR, LGALS4, LIMD2, LRRC1, LRRC8D, LSM11, MAPK8, MBD5, MINDY2, MSR1, N4BP2L1, NAALAD2, NCK1, NUFIP2, PBRM1, PCDHB4, PGBD1, PHLDB2, PLD1, PNRC2, RABGAP1, RBM17, RBM41, RBM7, RCHY1, RCL1, RFXAP, RNF168, RPAP2, RSPH1, SCAF11, SCHIP1, SCML1, SECISBP2L, SF3A3, SLC1A3, SLC35D4, SLC40A1, STX12, TANK, TAS2R5, TFCP2, TMPRSS12, TTC14, TYRO3, UBQLN1, USP34, WIPI2, ZBED1, ZBTB34, ZDHHC12, ZFC3H1, ZFP90, ZNF154, ZNF214, ZNF248, ZNF260, ZNF316, ZNF549, ZNF621, ZNF711, ZNF776
Column: CAM4-12-11960-s001.pdf-0-Kidney_Tumor_1
Caption: genes for survival, as depicted in Figure S2, and they were listed in Table **S1**  Table S1:  Click here for additional data file

Genes (101): ABHD14A-ACY1, ABTB3, ALDOB, ALPL, ARL4C, ARMCX1, ASAP1, ATP6V1C1, ATP6V1G1, AZI2, BCO2, BDH2, BRAF, BTF3L4, CD80, CDC14B, CHAC2, CLDN5, CLNS1A, CLPTM1, COL27A1, CPD, CSNK1A1, CYP4F2, DCP2, DNAJC9, ESPN, ETNK2, FBXL7, FLOT1, FOXF1, FTCD, GPCPD1, GSTK1, HACE1, HACL1, HECTD1, HMGN5, HNRNPK, HNRNPR, HNRNPU, HSPA14, ID2, IFITM3, KCNJ2, KIAA0586, KNG1, LBP, LRIG3, MAOB, MCAM, MDFIC, MLYCD, MRPL17, NAP1L5, NCAM1, NDRG2, NME1-NME2, NR1I2, NUP107, NUP50, OGDHL, PCCB, PCDHA3, PCDHA7, PCDHGA3, PCP4L1, PDK1, PGM1, PHF8, PLAU, PRDX6, PRMT6, PRPF18, PUM2, RORC, RPIA, RPL34, RPSA, SAA4, SEC11A, SFXN5, SLC15A1, SLC1A1, SLC23A1, SLC39A5, SNX9, SOCS2, TIMM17B, TMOD3, TOX2, TSN, TTBK1, VMP1, VTN, VWA1, WHAMM, WNT11, YRDC, ZNF217, ZNF462
Column: CAM4-12-11960-s001.pdf-0-Liver_Normal_1
Caption: genes for survival, as depicted in Figure S2, and they were listed in Table **S1**  Table S1:  Click here for additional data file

Genes (101): ACVR1, ADCK2, ADM, ARF5, ATAD3A, ATP6V1E1, ATP6V1F, BAK1, BZW2, C12orf43, C1R, CDC123, CDT1, CENPM, CENPN, CHCHD1, CHCHD5, CRTAP, CTDNEP1, DSC2, DTD1, DTNBP1, FBP1, GPHRA, GSTM3, GTPBP8, HAS3, HNRNPM, HNRNPR, HPX, INTS15, ITPA, KRT10, MAP4, MED24, MIIP, MLX, MPG, MYBL2, NARF, NDUFS6, NR1H2, NR2C2AP, NT5C, NUCLEOLIN, NUDCD3, NXT1, PALMD, PATL1, PITRM1, POLR2J, POLR2L, PWP1, PYGB, QPCTL, RAB5B, REEP4, RNF11, RNF216, RPA3, RPF1, RPL13, RPL23, RPL23A, RPLP2, RPS11, RPS6, RPSA, RRP36, RRP8, SCAMP3, SLC10A3, SLC2A9, SMARCE1, SMOX, SMS, SPATS2, SSU72, STAM, STARD3, STC2, TIMM9, TIMMDC1, TMED1, TMEM14B, TRAIP, TRNAU1AP, TSLIG1, TSLIG3C, TSPO, TTC27, UBE2A, UBE2J2, UBE3C, UTP20, VAPA, VBP1, VPS25, WAC, YKT6, ZCRB1
Column: CAM4-12-11960-s001.pdf-0-Liver_Tumor_1
Caption: genes for survival, as depicted in Figure S2, and they were listed in Table **S1**  Table S1:  Click here for additional data file

Genes (101): A1CF, ABHD11, ACOT6, ACTR1A, ADAMTSL2, ADH6, ALDH3A1, ARF6, ARL8A, ASPHD1, ATOSB, BHMT2, BIK, C1QB, C1QC, CALR, CCDC137, CCN2, CDC25B, CDC42EP1, CEBPD, CLCF1, CLDN6, COL19A1, CTSD, CTSV, DCTN2, DOHH, DRC10, EEF1A2, EIF4A3, ELF3, ENG, ENPP3, EPHA2, FADS3, FLOT2, GATA6, GCH1, GGT5, GPHRA, GPX2, GSTP1, GTF2F1, GYPA, HPCA, HPD, HPGD, HSPB8, IGFLR1, IQGAP2, ITGB2, KATNAL2, KDELR1, KRTCAP2, LPCAT1, LRRC61, MAN1B1, MAP1LC3A, NUAK2, P2RY6, PCDH15, PDE10A, PDXP, PEDS1, PIGR, PILRA, PLEKHA8, PPFIA3, PSD2, RAB4B, REC8, RNASE1, RNF212B, RTTN, RUNDC3B, S100A1, SCN1B, SH2B2, SIAH2, SLC2A8, SLC44A4, SMCO4, SNAPC2, SPAG4, SPI1, SPON2, SPRYD3, STBD1, STRIT1, STX4, TAX1BP3, TRIM10, TTLL13, TTPA, TUBA1C, UBALD2, VAT1, VPS33A, VSIG10L, ZYX
Column: CAM4-12-11960-s001.pdf-1-Kideny_Normal
Caption: genes for survival, as depicted in Figure S2, and they were listed in Table **S1**  Table S1:  Click here for additional data file

Genes (100): AMMECR1L, ANKRD13C, ARHGAP12, ARID4B, BEX4, C1GALT1C1L, CAPS2, CCDC50, CCDC90B, CCL25, CDC14A, CDC50A, CDK13, CDK6, CEP85L, CRIM1, DNAI4, ETFBKMT, EVI5, FAXDC2, FBXW2, GPRASP2, HACE1, HDX, IFIT5, IFNAR2, IFRD1, IFT54, INHA, KDM4C, KIFBP, KLHL24, LAYN, LCOR, LDB1, LIG4, LURAP1, MAGEE2, MAP4K3, MARCHF7, MARCHF8, MED17, MICU3, MIER1, MORC3, MORC4, NT5C1B, OBI1, PAWR, PDCD1, PDCD4, PKN2, PPM1N, PPP3CA, PPP3CB, PSIP1, PTPN12, RAB11FIP2, RAB28, RAB40C, RANBP9, RAP1A, RASA2, RGPD5, RGPD6, RPGRIP1L, RWDD3, RYK, SENP6, SGMS1, SH3GLB1, SLC18B1, SLC71A1, SMNDC1, SPATA4, SRSF10, SRSF11, STX2, TANC1, TBC1D12, TBC1D15, TBC1D9, TNKS2, TUT4, UBXN2A, WASHC2C, WDSUB1, WFDC2, ZBTB1, ZDHHC21, ZFP3, ZMYM4, ZNF17, ZNF217, ZNF44, ZNF451, ZNF506, ZNF518A, ZNF644, ZRANB2
Column: CAM4-12-11960-s001.pdf-1-Kidney_Tumor
Caption: genes for survival, as depicted in Figure S2, and they were listed in Table **S1**  Table S1:  Click here for additional data file

Genes (101): ACACB, ADH1A, ADM, AFM, AGBL4, AHSG, ALDH1B1, ALDH5A1, ANGPTL2, ANKS4B, ANLN, AQP11, AQP7, AZIN1, BAALC, BDH1, C9, CAPN5, CCT8, CDK17, CLU, CLYBL, CPN1, DEGS1, DHRS13, EEIG1, EFNA1, EIF4E, F10, FAM13A, FAM186B, FGB, FLOT2, FNDC5, GGH, GLIS3, GTF2E2, HADH, HNF4A, HNRNPA3, HNRNPF, HPRT1, IDH1, IDH3A, IL12RB2, IL13RA1, JAKMIP2, KANK4, KBTBD2, KCNE3, KLRC3, LDHA, LHPP, LRIG1, MCCC2, MED28, MIA3, MMACHC, MOGAT2, MTUS1, NRBF2, NRP1, NT5DC1, OSBPL1A, PAFAH2, PALMD, PGF, PGLYRP2, PGM2L1, PGRMC2, PHYH, PLEKHA3, PYGL, RAB15, RABAC1, RASIP1, RDH5, RFX3, SASH1, SEC61G, SERPINA10, SH2D1B, SLC17A1, SLC1A4, SLC22A1, SLC2A3, SLC6A1, SOCS5, SRSF3, STC2, SULT1A2, TCEA3, TCEAL7, TIFA, TMPRSS6, TMT1A, TPMT, UBA2, UGT2B7, USP2, ZNF22
Column: CAM4-12-11960-s001.pdf-1-Liver_Normal
Caption: genes for survival, as depicted in Figure S2, and they were listed in Table **S1**  Table S1:  Click here for additional data file

Genes (101): AAMP, AARSD1, ACLY, AFM, AGFG1, AGTRAP, AIMP2, ALDOA, AP4M1, ATP6AP1, ATP9B, BCL2L12, BLMH, BTF3L4, C1orf174, C3, CALU, CDK5, CHCHD6, CIZ1, CLIP2, COASY, CSNK1D, DCTN1, DNAJB6, EEF1E1, EIF2B5, EIF3F, FAF1, FASTKD4, GLS2, GNA12, GNB1, GTF3C6, GTPBP4, HDAC1, HDDC2, HSDL1, IFT56, KHDRBS1, LDHA, LRRC59, LSM12, MANBAL, MARCKS, MKRN1, MRPL10, MRPS7, MZT2A, NDUFB2, NHERF1, NOMO1, NOSIP, NUDT1, NUP93, PACSIN2, PARD3, PFKM, PKN1, PLOD1, POLD1, POLR3K, PPP1CA, PPP1CC, PPP1R8, PPP2R3A, PRMT1, PRR13, PSRC1, RAB1B, RABAC1, RAC1, RAMP3, RANBP1, RBM42, RNH1, RPF2, RPL11, RPL35A, RPS15A, RPS8, RSL1D1, SDF4, SLC38A3, SND1, SNRPB, SRSF9, TAF6, TBC1D7, TIMM17B, TMEM101, TRIM28, UBE2I, UBE2S, UBE2Z, UBXN1, UQCRH, UXT, VAT1, ZCCHC17, ZNF775
Column: CAM4-12-11960-s001.pdf-1-Liver_Tumor
Caption: genes for survival, as depicted in Figure S2, and they were listed in Table **S1**  Table S1:  Click here for additional data file

Genes (101): A2M, ACOX2, ACTN1, ADAMTS16, APOBEC3A, APOH, ASB10, ATP6V1G2, B3GALT6, BBS12, BEX1, BHMT, C7, CAPG, CAPN3, CCDC102A, CD81, CFAP184, CHCT1, CHMP4B, CHRD, COL23A1, CPLX1, CRELD2, CST3, CYB5A, CYP4F3, DDO, DNTTIP1, DPEP3, DRC7, EFEMP2, EGLN3, EPM2A, FBXO7, FXN, GADD45B, GDF5, GLUD1, GLYAT, GPKOW, GPR162, GRIPAP1, HILPDA, ITPRIP, LAMC3, LILRA1, LILRA6, LRRC37A3, LTF, LYPLA2, MACROH2A1, MANF, MPV17L2, MYC, NUCLEOLIN, OPA1, P3H3, PDIA4, PDIA6, PISD, PNCK, PRSS36, PSPH, R3HDM4, RAE1, RBM42, RCOR2, RGS9, RHOB, RIDA, RRAS, S100A2, SERPINE2, SIGLEC1, SLC10A2, SLC12A6, SLC3A1, SLC75A1, SLC9A2, SLIT3, SMOX, SPINK2, SRPRA, SVEP1, SYTL3, TMEM268, TMEM51, TREM2, TSPAN1, TWF2, UBA7, ULBP2, VCP, WDR38, WDR72, XK, YBX3, YTHDF1, ZFP36, ZNF428
Column: CAM4-12-11960-s001.pdf-1-Kidney_Normal
Caption: genes for survival, as depicted in Figure S2, and they were listed in Table **S1**  Table S1:  Click here for additional data file

Genes (101): ACAP2, ACSM6, ACSS3, AK9, ATAD1, BIRC2, BLZF1, BRCC3, C18orf54, C8orf48, CAB39L, CAND1, CCSER2, CDC37L1, CEP170, CEP290, CGAS, CMTR2, CPNE8, CRBN, CROT, CYTL1, DGCR6L, DIXDC1, DYNC1LI2, EMC10, FSHR, FZD6, GOLT1A, GORAB, HGH1, IFT56, IL1RAP, ITGB1, JRKL, KCTD10, KIAA1586, KMT5B, LEKR1, MAK, MASTL, ME1, MIS18BP1, MYBL1, MYLIP, MYSM1, NAB1, NEK11, NHLRC2, NOAZFP, NPAT, PCDHB12, PCGF5, PDHX, PLEKHA3, PLEKHH2, POLR3A, POU6F2, PPP6R3, PPWD1, PTPN20, RAB25, RABGAP1L, RAP2C, REEP3, RGL1, RIC8B, RNF4, RXFP2, SAMD9, SIKE1, SLC24A1, SLC25A24, SLC7A6OS, SMC5, SNRPN, SOCS6, SP100, STRIP1, STX17, SYTL1, TDRD7, TEKT2, THNSL1, TLE5, TRUB1, WDR37, YPEL2, YY2, ZBED5, ZBTB21, ZNF135, ZNF257, ZNF283, ZNF441, ZNF528, ZNF529, ZNF566, ZNF665, ZNF684, ZNF749
Column: CAM4-12-11960-s001.pdf-1-Kidney_Tumor_1
Caption: genes for survival, as depicted in Figure S2, and they were listed in Table **S1**  Table S1:  Click here for additional data file

Genes (101): ACBD4, ACTR3C, ACY1, ADAMTS9, ADH4, ALDH1A3, ALKBH8, AMOT, ARMC6, ARPC5L, ARRDC4, AVL9, CADM1, CBS, CCT6A, CD93, CLRN3, CYP4F12, DDX24, DNAJC21, DNAJC28, DPYS, EEF1B2, FBXO2, FKBP1B, GADD45B, GIPC2, GMPS, GPR153, HAO2, HELB, HMGB2, HNRNPA1, HNRNPL, HOMER3, HTRA1, IGFBP3, IPMK, IVD, JTB, LCAT, LCORL, LRRC3, LSG1, MECOM, MRPL3, MTHFD2L, MXRA5, NCALD, NCKAP1, NECAP1, NGRN, NHLRC1, NHSL1, NME2, NSRP1, OSTF1, PAG1, PDZK1, PHACTR4, PHGDH, POLA1, PPP1CB, PTTG1, PUS10, PYROXD1, RBBP9, RBM15, RLIM, RNF13, RPS16, RPS18, RPS23, RPS25, RPS6, RRP8, RSL24D1, RYR3, SARDH, SCAMP1, SEMA4B, SERPINE2, SLC13A5, SLC19A3, SLC39A11, SOX7, SPRED1, SRPK2, STX6, SYN1, TAF12, TLK2, TMCC3, TPCN2, TSPO, UBE2D1, UGP2, WWTR1, XPNPEP3, XPOT, ZNF460
Column: CAM4-12-11960-s001.pdf-1-Liver_Normal_1
Caption: genes for survival, as depicted in Figure S2, and they were listed in Table **S1**  Table S1:  Click here for additional data file

Genes (99): ACACA, ADISSP, ADSL, AKIP1, ALDOB, ANAPC11, AP2B1, B4GALT3, CAT, CCL14, CD47, CD63, CDK2AP1, CISD3, CLDN11, COPS8, DCBLD2, DDOST, DNASE1L3, DVL2, EIF4A1, EIF4EBP1, EMD, EXOC3, F9, FAM120C, FUS, GALNS, GGCT, GLYATL1, GNS, GOLM1, GRN, HNRNPUL2, IFT57, IGF2BP3, IGFBP6, KPNA4, KPNA6, LEAP2, LIMK1, LIMS1, LLPH, MCF2L, MCRS1, MIB2, MRPL42, MRPS30, OAZ1, ORC6, PAFAH1B3, PDRG1, PIGS, POMGNT1, PPM1G, PRDX5, PRMT5, PRPF31, PTMA, PUSL1, RAB13, RAB41, RBFA, RNF187, RNF220, RPA1, RPL27A, RPL36A, RPP30, RUFY1, S100A9, SCAF1, SEH1L, SERPINA6, SERPINB6, SLC39A4, SLC7A2, SMPD2, SMPD4, SNN, SNRPC, ST6GAL1, STX5, SYF2, TBL1XR1, TK1, TMEM234, TMEM98, TNIP2, TSN, TTC39A, UBXN6, UROD, VPS4A, WDR72, XPNPEP1, XRCC6, ZNF540, ZNF593
Column: CAM4-12-11960-s001.pdf-1-Liver_Tumor_1
Caption: genes for survival, as depicted in Figure S2, and they were listed in Table **S1**  Table S1:  Click here for additional data file

Genes (101): AOC3, APBB1IP, APOD, ASRGL1, BCL2L14, BPHL, BUD23, C5orf47, CBX4, CD101, CDK14, CDKN2D, CFD, CITED4, CKAP4, CMTM7, CNDP1, COPZ2, CSF1R, DDX27, DEPDC4, DEPDC7, DNASE2, DPP3, EDEM2, EDN2, EIF1, EPHA1, ETV4, FAM50A, FBLN5, GALNT16, GARS1, GAS2, GLYATL1, HACL1, HLA-A, HMCN2, HNRNPL, HOXA1, INTS15, IYD, JUN, KIAA0930, KLHDC8B, KPNA2, LILRB3, LKAAEAR1, LPCAT3, MAP3K14, MAP7, MAP7D1, MAPK10, MFSD2A, MMP14, MPC1L, MTTP, MVK, MX1, NECTIN2, NEU1, NFKBIE, NMB, NMRAL1, NPIPB15, NUDT6, ODF2, P4HB, PAF1, PBLD, PDGFB, PFN1, PNKD, PPP1R1B, PRCC, PRND, PSME1, PUF60, PUS1, PVR, RNF167, ROBO4, RORC, RPL28, SAR1B, SCNM1, SEPTIN4, SERPINB1, SHFL, SHISA5, SLC16A3, SLC35C1, SLC52A2, STAU1, SUMF2, TGFB1, TICAM1, TMEM179B, WARS1, WDR4, ZSWIM4
Column: CAM4-12-11960-s001.pdf-2-Kideny_Normal
Caption: genes for survival, as depicted in Figure S2, and they were listed in Table **S1**  Table S1:  Click here for additional data file

Genes (100): ABHD14B, ABITRAM, ADAMTS3, AGTPBP1, APPBP2, ARGLU1, ARL5B, ATOSA, BATF, BMI1, BTRC, C1orf52, CCDC82, CD302, CDK17, CEP78, CIBAR1, CIMIP6, CNEP1R1, CNOT2, CPSF6, CUL7, DBR1, DCAF16, DENND4C, EPB41L2, EXTL2, FAM13B, FAM76B, FASTKD1, FBXO11, FCHO2, FRS2, FSCN3, FUBP1, GPBP1L1, GPR137C, HECA, HNRNPDL, IFT88, INIP, LAG3, MAP3K7, MBNL2, MCL1, MDFIC, MITD1, MROH6, MSL3, MTCL3, MTF2, MTFP1, NFKBIB, NOC3L, OSBPL11, P4HA1, PCGF3, PIH1D2, PLA2G4A, PLEKHF1, PLSCR1, PRKCI, PRKD3, PTPN7, PTPRD, REV1, RFX3, RNF138, RSRP1, SANBR, SIRT1, SLC35B3, SNIP1, ST7L, STAM, TAF5, TENT2, TENT5A, TMEM163, TMEM170B, TRIM22, TRMT13, TTLL11, TUBE1, USP1, XPA, ZBED2, ZBTB35, ZMYM1, ZNF223, ZNF326, ZNF431, ZNF440, ZNF461, ZNF597, ZNF639, ZNF718, ZNF738, ZSWIM6, ZYG11B
Column: CAM4-12-11960-s001.pdf-2-Kidney_Tumor
Caption: genes for survival, as depicted in Figure S2, and they were listed in Table **S1**  Table S1:  Click here for additional data file

Genes (101): ACSM2B, ACTN1, AFMID, AGTR1, ALDH1A1, ANO5, ASPDH, BAIAP2, BCLAF1, BPHL, BRMS1L, BTD, CA14, CAT, CBR1, CCNH, CDC50A, CDKN1B, CMBL, CX3CL1, CYP2A6, DHODH, DHX15, DNAH6, DNAJB6, ECHS1, EHHADH, ENPP3, F2R, F7, FAM3C, FGA, FIRRM, FMO4, FOXP1, FUT1, GCDH, GPD2, GPR4, GPT, GSTZ1, HNF1A, HP, ITGB1, KIF2C, KITLG, KPNA4, LDHD, LIMS1, LMNB1, MAMDC4, MAP7D3, MAPK14, MZT1, NIT1, NT5C2, NUDT6, ORM1, OTC, PAK2, PELI1, PEPD, PGCKA1, PKLR, PLSCR1, PNPLA4, PRKAR1A, PTPN2, RAB26, RAPH1, RBP4, RDH14, RIOK2, RPL31, RTN4, SAA1, SEMA4G, SEMA6B, SGTB, SLC10A1, SLC22A7, SLC25A42, SLC38A3, SLC39A1, SLC46A3, SLC5A6, SNAPC1, SNAPC3, SOAT1, SUOX, TANC1, THSD4, TLE3, TMEM139, TMEM82, TNC, VEZT, WNT5A, XYLB, ZGPAT, ZNF436
Column: CAM4-12-11960-s001.pdf-2-Liver_Normal
Caption: genes for survival, as depicted in Figure S2, and they were listed in Table **S1**  Table S1:  Click here for additional data file

Genes (100): ALKBH4, AMD1, AP1S1, AP2M1, ARFIP2, ARLN, ATP6V1D, BAMBI, BCL7B, BNIP3L, BRD9, BRMS1, CDK14, CHCHD2, CKS1B, CKS2, CLIC1, CLPP, CLTA, CNGA1, COMMD9, CORO1C, CUL4B, DBNL, DDX23, DNAJC8, DNM1, DPCD, EME1, ERI3, ETV1, FARSB, FBL, FLOT1, FLYWCH2, GATC, GLTP, GPD2, GRWD1, GYG1, HMGA1, HNRNPL, HSPBP1, IER3IP1, INO80C, KDELR1, LAMTOR1, LOX, LRRC61, LSM5, LYRM4, MAN1B1, MIF, MLLT3, MZT2B, NDRG1, NKAP, NUTF2, ORAI1, PARG, PFDN5, PPIH, PPP1R14B, PSMD2, PSMD3, PSMD9, RALY, RBM14-RBM4, RBM4, RBM45, RNF145, RPL17, RPL24, RPL5, RPS16, RPS9, RRAGD, SAE1, SCRN1, SF3A1, SLC25A3, SLC38A4, SMARCD1, SNAPC1, SPAG4, SPPL3, SRM, SSBP1, SSNA1, TBL2, THAP11, TMEM39B, TOMM7, TRAPPC3, TSEN34, TTC4, TUBA1B, TUBA1C, UPP1, ZNHIT3
Column: CAM4-12-11960-s001.pdf-2-Liver_Tumor
Caption: genes for survival, as depicted in Figure S2, and they were listed in Table **S1**  Table S1:  Click here for additional data file

Paper: PMC10242347 (part 1 of 2)
